Paper: PMC13762523
Source: Rummagene, which extracts columns of genes from supplementary tables. Genes are given as human symbols even where the study used another organism, and not in the table's order.

Column: v1.xml-Table_A2-Target_Genes
Genes (8): OIT3, C1R, MMRN1, SPTB, PF4, SVEP1, MASP1, VCAN

Column: v1.xml-Table_A3-Unnamed_0
Genes (6): MASP1, SVEP1, OIT3, PF4, C1R, VCAN
